Source: Rummagene, which extracts columns of genes from supplementary tables. Genes are given as human symbols even where the study used another organism, and not in the table's order.

Genes (153): A1BG, ABCA7, ACE, ACHE, ADAM9, AFM, AGT, AHSG, ANGPTL6, APMAP, APOB, APOC4, APOD, APOH, APOM, AQP1, ART4, ATP1B2, ATP6AP1, ATRN, BCAM, BCHE, BLVRB, BSG, BTD, C1QA, C1R, C1RL, C2, C3, C4B, C4BPB, C7, C8A, C8B, C9, CA1, CA2, CACNA2D1, CAT, CD109, CD14, CD276, CD38, CD44, CD47, CD55, CD58, CD59, CETP, CFH, CFHR2, CFI, CLU, CNDP1, CP, CPB2, CPN2, CR1, CREG1, CXADR, DSG1, ERLIN2, F10, F11, F12, F2, FAM234A, FAS, FCN3, FETUB, FGA, FGB, FN1, FSIP2, GP5, GPLD1, GYPA, HBA1, HBB, HBD, HLA-A, HLA-B, HLA-C, HP, HPX, HRG, HSPA6, HYOU1, ICAM4, ITGA3, ITIH1, ITIH2, ITIH3, ITIH4, JCHAIN, KEL, KLKB1, KNG1, LAMP1, LAMP2, LCAT, LGALS3BP, LRG1, LRP1, LUM, MAN1A1, MINPP1, MMRN1, MPO, MPZL1, MST1, NAGLU, NCSTN, NECTIN1, NPTN, NRP1, ORM2, PCYOX1, PIEZO1, PIGS, PLOD3, PLTP, PON1, PRDX2, PRNP, SELENOP, SEMA7A, SERPINA1, SERPINA10, SERPINA3, SERPINA4, SERPINA6, SERPINA7, SERPINC1, SERPIND1, SERPING1, SHBG, SLC29A1, SLC2A1, SLC43A3, SLC44A2, SLC4A1, SYPL1, TF, TFPI, TM2D1, TMED4, TMED9, TOR1AIP1, VASN, VTN, VWF
Column: mmc19.xlsx-Site_quant-Gene_name
Caption: Supplemental Dataset 19

Genes (1907): A1BG, A2M, AAGAB, AAK1, AAMDC, AARS1, AARSD1, AASDHPPT, ABCA12, ABCB6, ABCC4, ABCE1, ABCF1, ABHD14B, ABLIM2, ABRA, ABRAXAS2, ACAP2, ACAT2, ACBD6, ACHE, ACIN1, ACLY, ACO1, ACOT7, ACP1, ACSL3, ACSL4, ACSL6, ACSS2, ACTA1, ACTG1, ACTN1, ACTN3, ACTN4, ACTR10, ACTR1A, ACTR1B, ACTR2, ACTR3, ACY1, ADA, ADD1, ADD2, ADD3, ADH1B, ADH5, ADISSP, ADK, ADO, ADPRHL1, ADPRS, ADRM1, ADSL, AFM, AGFG1, AGFG2, AGL, AGO2, AGO3, AGT, AHCY, AHSA1, AHSG, AHSP, AIDA, AK1, AKAP19, AKAP7, AKR1A1, AKR1C1, AKR7A2, AKT1S1, AKT3, ALAD, ALDH16A1, ALDH1A1, ALDH9A1, ALDOA, ALDOC, AMBP, AMBRA1, AMDHD2, AMPD2, AMPD3, ANAPC4, ANK1, ANK2, ANK3, ANKFY1, ANKRD13A, ANKRD28, ANKRD49, ANKRD54, ANP32A, ANP32B, ANXA1, ANXA11, ANXA2, ANXA5, ANXA6, ANXA7, AP1B1, AP1G1, AP1G2, AP1M1, AP1S1, AP1S2, AP2A1, AP2A2, AP2B1, AP2M1, AP2S1, AP3D1, AP3M1, AP3S1, AP4S1, APCS, APEH, APIP, APMAP, APOA1, APOA2, APOA4, APOB, APOBEC2, APOBEC3A, APOC1, APOC2, APOC3, APOC4, APOD, APOE, APOL1, APOL3, APOM, APRT, ARAF, ARCN1, ARF1, ARF4, ARF5, ARF6, ARFGAP1, ARFIP1, ARG1, ARHGAP1, ARHGAP17, ARHGAP18, ARHGDIA, ARHGDIB, ARHGEF7, ARIH1, ARIH2, ARL3, ARMC8, ARMCX3, ARPC1A, ARPC1B, ARPC2, ARPC4, ARPC5, ARPC5L, ARRB1, ARRB2, ASAP1, ASL, ASPSCR1, ATE1, ATG16L1, ATG2A, ATG3, ATG4A, ATG4B, ATG7, ATIC, ATP1A1, ATP2B1, ATP2B4, ATP5F1B, ATP6AP1, ATP6V0D1, ATP6V1A, ATP6V1B2, ATP6V1C1, ATP6V1D, ATP6V1E1, ATP6V1F, ATP6V1G1, ATP6V1H, ATP7A, ATXN3, AVEN, AZU1, BABAM1, BABAM2, BAD, BAG1, BAG2, BAG5, BAG6, BANF1, BCAM, BCAS3, BCCIP, BCL2L1, BECN1, BEST3, BID, BIN2, BLMH, BLVRA, BLVRB, BMP2K, BOLA2, BPGM, BPNT1, BRAF, BRCC3, BRK1, BROX, BSDC1, BSG, BTF3, BTF3L4, C11orf68, C1QA, C1QB, C1QC, C1R, C1S, C1orf198, C2, C2CD2L, C2CD5, C3, C4B, C4BPA, C4BPB, C5, C6, C7orf25, C8A, C8G, C9, C9orf40, CA1, CA2, CA3, CA8, CAB39, CAD, CALCOCO1, CALM1, CALR, CALU, CAND1, CANX, CAP1, CAPN1, CAPN2, CAPN7, CAPNS1, CAPZA1, CAPZA2, CAPZB, CARD16, CARD8, CARHSP1, CARM1, CARS1, CASP14, CASP3, CASP6, CASP8, CAST, CASTOR2, CAT, CAVIN2, CBR1, CBX3, CC2D1A, CCDC117, CCDC124, CCDC43, CCDC6, CCDC88A, CCDC9, CCN1, CCNDBP1, CCS, CCT2, CCT3, CCT4, CCT5, CCT6A, CCT7, CCT8, CD2AP, CD44, CD47, CD55, CD58, CD59, CD5L, CD99, CDC16, CDC34, CDC37, CDC42, CDC50A, CDK2, CDK6, CDKN2C, CDKN2D, CERT1, CETN2, CETP, CFB, CFH, CFL1, CHAC2, CHERP, CHID1, CHMP1B, CHMP2A, CHMP3, CHMP4A, CHMP4B, CHMP5, CHMP6, CHORDC1, CIAO1, CIAO2A, CIAPIN1, CIRBP, CISD2, CKAP5, CLEC16A, CLIC1, CLIC2, CLIC4, CLINT1, CLNS1A, CLTA, CLTB, CLTC, CLU, CMBL, CMPK1, CMPK2, CMYA5, CNBP, CNDP2, CNNM1, CNOT12, CNOT3, CNP, CNPY2, CNRIP1, COASY, COMT, COPB2, COPE, COPS2, COPS3, COPS4, COPS5, COPS6, COPS7A, COPS7B, COPS8, COPZ1, CORO1B, CORO1C, CORO7, CP, CPN2, CPNE1, CPNE3, CPPED1, CR1, CRBN, CRK, CRKL, CRLF3, CRPPA, CRYM, CRYZL1, CSE1L, CSNK1A1, CSNK1G1, CSNK2A1, CSNK2A2, CSNK2B, CSTB, CTBP1, CTH, CTPS1, CTPS2, CTR9, CTSE, CTTN, CUL1, CUL2, CUL3, CUL4A, CUL4B, CUL5, CUTA, CXorf38, CYB5A, CYB5R3, CYFIP1, CYRIB, CYTH1, CZIB, DAAM1, DARS1, DAZAP1, DBNL, DBR1, DCAF11, DCAF6, DCAF7, DCD, DCPH1, DCTN1, DCTN2, DCTN3, DCTN4, DCTN5, DCTN6, DCTPP1, DCUN1D1, DCXR, DDB1, DDHD2, DDI2, DDT, DDX1, DDX17, DDX23, DDX39B, DDX3Y, DENND1A, DENR, DERA, DFFA, DGKA, DHRS11, DHX15, DHX29, DHX9, DIAPH1, DIP2B, DIS3L2, DLG1, DMTN, DNAJA2, DNAJA4, DNAJB1, DNAJB11, DNAJB2, DNAJB4, DNAJB6, DNAJC13, DNAJC17, DNAJC6, DNAJC7, DNAJC9, DNM1L, DNM2, DNM3, DNPEP, DNPH1, DOHH, DPCD, DPH3, DPP3, DPP9, DPYSL2, DR1, DRG1, DRG2, DSC1, DSC2, DSG1, DSP, DSTN, DTYMK, DYNC1I2, ECHDC1, ECPAS, EDC4, EEA1, EEF1B2, EEF1D, EEF1G, EEF2, EEFSEC, EFHD2, EHBP1L1, EHD1, EHD3, EHD4, EIF1AX, EIF1AY, EIF2B1, EIF2B2, EIF2B3, EIF2B4, EIF2B5, EIF2D, EIF2S1, EIF2S2, EIF2S3, EIF3A, EIF3B, EIF3H, EIF3I, EIF3J, EIF3L, EIF3M, EIF4A1, EIF4A2, EIF4A3, EIF4B, EIF4E, EIF4G1, EIF5, EIF5A, EIF6, ELOB, ELOC, EML2, ENDOD1, ENO1, ENO2, ENOPH1, ENOSF1, EPB41, EPB41L2, EPB42, EPHX1, EPN1, EPN2, EPRS1, EPS15, EPS15L1, ERBIN, ERI3, ERMAP, ERP29, ERP44, ESD, ETF1, EZR, F2, F8A1, FADD, FAF1, FAH, FAM114A2, FAM50A, FARSA, FARSB, FASN, FBXO22, FBXO4, FBXO7, FCHO2, FCN1, FCSK, FDPS, FEN1, FERMT3, FGA, FGB, FGGY, FH, FHIP2A, FHOD1, FIBP, FIS1, FKBP1A, FKBP4, FKBP5, FKBPL, FLAD1, FLNA, FLOT1, FLOT2, FN1, FN3K, FN3KRP, FNBP1L, FNTA, FNTB, FOCAD, FOXO3, FRMD4A, FSCN1, FTH1, FTL, FTO, FUBP1, G3BP1, G3BP2, G6PD, GABARAPL2, GAK, GALE, GALK1, GALT, GANAB, GAPDH, GAPVD1, GART, GATD1, GBE1, GC, GCA, GCC2, GCLC, GCLM, GDI1, GDI2, GEMIN5, GET3, GET4, GFUS, GGA1, GGA3, GGCT, GGPS1, GID8, GINS1, GINS2, GINS3, GINS4, GIPC2, GIT1, GLIPR2, GLMN, GLO1, GLOD4, GLRX, GLRX3, GLUL, GMDS, GMFB, GMFG, GMPPA, GMPPB, GMPR, GMPR2, GMPS, GNAI2, GNAS, GNB1, GNB2, GNL1, GNPDA1, GNPDA2, GOLGA4, GOLPH3, GORASP2, GOT1, GPCPD1, GPHN, GPS1, GPT, GPX1, GPX4, GRB2, GRHPR, GRK6, GSDMD, GSPT1, GSR, GSS, GSTM2, GSTM3, GSTO1, GSTP1, GTPBP1, GUK1, GUSB, GYG1, GYPC, GYS1, H1-2, H2AC21, H2BC13, H2BC26, H4C1, HABP2, HAGH, HARS1, HBA1, HBB, HBD, HBG1, HBG2, HBM, HBQ1, HBS1L, HBZ, HCFC1, HCLS1, HDAC1, HDAC6, HDDC2, HDDC3, HDGF, HDHD2, HEBP1, HEBP2, HECTD3, HECTD4, HEMGN, HGH1, HGS, HINT1, HINT3, HK1, HM13, HMBS, HMGB2, HMGN5, HNRNPA1, HNRNPA1L2, HNRNPA2B1, HNRNPA3, HNRNPC, HNRNPD, HNRNPF, HNRNPH1, HNRNPH3, HNRNPK, HNRNPM, HNRNPR, HP, HPCAL1, HPR, HPRT1, HPS5, HPX, HRG, HS1BP3, HSD17B12, HSP90AA1, HSP90AB1, HSP90B1, HSPA14, HSPA1B, HSPA2, HSPA4, HSPA4L, HSPA5, HSPA6, HSPA8, HSPB1, HSPBP1, HSPD1, HSPE1, HSPH1, HTATIP2, HTATSF1, HTT, HUWE1, HYOU1, HYPK, IAH1, ICAM4, IDE, IDH1, IFI35, IFIT5, IGBP1, IGFALS, IKBKG, IL18, ILF2, ILF3, IMPA1, IMPACT, INF2, INPP5B, INPP5D, IP6K1, IPO11, IPO13, IPO4, IPO5, IPO7, IPO9, IQGAP1, IQGAP2, IQSEC1, IRAK4, IREB2, IRF3, IRGQ, ISG15, ISG20, ISOC1, IST1, ISYNA1, ITIH1, ITIH2, ITIH3, ITIH4, ITPA, ITSN2, JCHAIN, JMJD6, JUP, KARS1, KATNAL1, KATNAL2, KATNB1, KBTBD8, KCMF1, KCNAB2, KEL, KHSRP, KIAA0930, KIAA1549, KIF13B, KIF1A, KIF5B, KLC1, KLC3, KLC4, KLHL18, KLKB1, KNG1, KPNA1, KPNA3, KPNA4, KPNA6, KPNB1, KPRP, KRAS, KRT1, KRT18, KYAT1, L3HYPDH, LACTB2, LAGE3, LAMP1, LAMTOR3, LANCL1, LANCL2, LANCL3, LAP3, LARP1, LASP1, LBP, LCMT1, LCP1, LDHA, LDHB, LGALS3, LGALS8, LGALS9, LIMA1, LIN7C, LMAN1, LMAN2, LMNA, LPA, LPIN2, LRG1, LRRC40, LRRC57, LRRC59, LRRFIP2, LRSAM1, LSM14A, LSM2, LSM3, LSM4, LSM6, LSM8, LTA4H, LTF, LUM, LXN, LYPLA1, LYPLA2, LZIC, LZTFL1, MAEA, MAGOH, MAN2C1, MAP1S, MAP2K1, MAP2K2, MAP2K3, MAP2K4, MAP3K7, MAP4K4, MAP4K5, MAPK1, MAPK1IP1L, MAPK3, MAPK7, MAPK9, MAPKAPK5, MAPRE1, MARCKSL1, MARK2, MARK3, MAT2A, MAT2B, MAVS, MBLAC2, MBNL2, MCTS1, MDC1, MDH1, MDH2, MDP1, MEA1, METAP2, METTL26, MIB1, MICAL3, MICALL2, MIEN1, MIF, MINDY3, MINK1, MINPP1, MKRN1, MLST8, MMS19, MOB1A, MOB2, MOB4, MOCS3, MPDU1, MPO, MPP1, MPP7, MPST, MRE11, MRI1, MSN, MSR1, MSTO1, MTAP, MTHFD1, MTM1, MTMR1, MTMR12, MTMR2, MTNAP1, MTOR, MTPN, MTURN, MVD, MVP, MYCBP, MYF6, MYG1, MYH10, MYH14, MYH9, MYL1, MYL12A, MYL4, MYL6, MYO18A, MYO1C, NAA10, NAA15, NAA20, NAA25, NACA, NADK2, NADSYN1, NAE1, NAGK, NAMPT, NANS, NAP1L1, NAP1L4, NAP1L5, NAPA, NAPB, NAPG, NAPRT, NARS1, NASP, NAXD, NAXE, NCAPD2, NCAPG, NCAPH, NCBP1, NCEH1, NCK1, NCKAP1L, NCS1, NDE1, NECAP1, NECAP2, NEDD4, NEDD4L, NEDD8, NEK9, NENF, NF2, NFIA, NFX1, NGLY1, NHERF1, NHLRC2, NIBAN2, NIF3L1, NISCH, NIT1, NME1, NME2, NME7, NMI, NMNAT3, NOAZFP, NONO, NPEPL1, NPEPPS, NPL, NPLOC4, NPTN, NQO2, NR2C2AP, NRAS, NRBF2, NRBP1, NRDC, NSF, NSFL1C, NT5C2, NT5C3A, NUBP2, NUCB1, NUCB2, NUCKS1, NUDC, NUDCD1, NUDCD2, NUDCD3, NUDT1, NUDT12, NUDT16, NUDT2, NUDT4, NUDT5, NUMA1, NUP153, NUP155, NUP214, NUP43, NUP50, NUP54, NUP58, NUP62, NUTF2, NXNL1, OARD1, OAT, OGFOD2, OGFR, OLA1, OPLAH, OPTN, OR6C75, OSBP, OSBP2, OSBPL9, OSTF1, OTUB1, OTUD6B, OTULIN, OXSR1, P4HB, PA2G4, PAAF1, PABIR1, PABIR2, PABPC1, PABPC4, PACSIN2, PAFAH1B1, PAFAH1B2, PAFAH1B3, PAGE2, PAICS, PAIP1, PAK1, PAK2, PANK2, PARK7, PARP10, PARS2, PAXX, PBK, PCBD1, PCBD2, PCBP1, PCBP2, PCBP3, PCMT1, PCNA, PCNP, PCTP, PCYOX1, PCYT2, PDAP1, PDCD10, PDCD5, PDCD6, PDCD6IP, PDCL3, PDE12, PDIA3, PDIA4, PDIA6, PDLIM1, PDXK, PDXP, PEA15, PEBP1, PEF1, PEPD, PES1, PEX11A, PEX6, PF4, PF4V1, PFAS, PFDN1, PFDN2, PFDN4, PFDN5, PFDN6, PFKL, PFKM, PFKP, PFN1, PGAM4, PGD, PGGT1B, PGK1, PGLS, PGM2, PGM2L1, PGP, PHAF1, PHAX, PHB1, PHGDH, PHKA2, PHKB, PHKG2, PHPT1, PHYKPL, PI4K2A, PICALM, PIK3AP1, PIK3C3, PIK3CB, PIK3R1, PIK3R4, PIN1, PIP, PIP4K2A, PIP4K2B, PIP4K2C, PIR, PITHD1, PITPNA, PITPNB, PKLR, PKM, PKN1, PLA2G4A, PLAA, PLAAT2, PLCB3, PLCG1, PLEKHF1, PLEKHF2, PLG, PLIN3, PLPBP, PLS1, PLTP, PML, PMM2, PNP, PON1, PPA1, PPAT, PPBP, PPCDC, PPCS, PPEF1, PPIA, PPIB, PPIE, PPIL3, PPIL4, PPIP5K2, PPM1A, PPM1B, PPM1F, PPME1, PPP1CA, PPP1CB, PPP1CC, PPP1R11, PPP1R21, PPP1R7, PPP2CA, PPP2CB, PPP2R1A, PPP2R1B, PPP2R2A, PPP2R5A, PPP2R5B, PPP2R5D, PPP3CA, PPP3R1, PPP4C, PPP5C, PPP6C, PPP6R1, PPP6R2, PPP6R3, PRDX1, PRDX2, PRDX4, PRDX5, PRDX6, PREP, PRH1, PRICKLE2, PRKAA1, PRKACA, PRKAG1, PRKAR1A, PRKAR1B, PRKAR2A, PRKAR2B, PRKCA, PRKCB, PRKCI, PRKCSH, PRKG1, PRMT1, PRMT5, PROS1, PRPS1, PRPS2, PRPSAP1, PRPSAP2, PRRC1, PRUNE1, PRXL2B, PSAP, PSMA1, PSMA2, PSMA3, PSMA4, PSMA5, PSMA6, PSMA7, PSMB1, PSMB10, PSMB2, PSMB3, PSMB4, PSMB5, PSMB6, PSMB7, PSMB8, PSMC1, PSMC2, PSMC3, PSMC4, PSMC5, PSMC6, PSMD1, PSMD10, PSMD11, PSMD12, PSMD13, PSMD14, PSMD2, PSMD3, PSMD4, PSMD5, PSMD6, PSMD7, PSMD8, PSMD9, PSME1, PSME2, PSME4, PSMF1, PSMG1, PSMG2, PTBP1, PTER, PTGES3, PTPA, PTPN11, PTPN2, PTPN23, PTPN7, PTRHD1, PURA, PURB, PWP1, PYCR3, PYGB, PYGL, PYM1, QNG1, QPRT, QTRT1, QTRT2, RAB10, RAB11A, RAB14, RAB18, RAB1A, RAB1B, RAB21, RAB23, RAB2A, RAB2B, RAB35, RAB3GAP1, RAB3GAP2, RAB3IL1, RAB4B, RAB5A, RAB5B, RAB5C, RAB6A, RAB6B, RAB7A, RAB8A, RAB8B, RABEP1, RABEP2, RABGAP1L, RABGEF1, RABGGTA, RABGGTB, RABL6, RAC1, RAD23A, RAD23B, RAD50, RALA, RALBP1, RAN, RANBP1, RANBP10, RANBP3, RANGAP1, RANGRF, RAP1A, RAP1B, RAP1GDS1, RAP2A, RAP2B, RAPGEF2, RARRES2, RARS1, RBBP7, RBKS, RBM3, RBM8A, RBMX, RDX, REEP5, REL, RELA, RELL1, REPS1, REXO2, RFESD, RGS10, RHAG, RHCE, RHOA, RIC8A, RIDA, RIGI, RILP, RIMOC1, RMDN3, RMND5A, RNF114, RNF123, RNF14, RNF213, RNF25, RNF7, RNH1, RNPEP, RO60, ROCK1, ROCK2, RP2, RPE, RPIA, RPL10, RPL10A, RPL12, RPL13, RPL13A, RPL14, RPL15, RPL17, RPL18, RPL19, RPL21, RPL22, RPL23A, RPL24, RPL26L1, RPL27A, RPL28, RPL29, RPL3, RPL34, RPL35A, RPL36, RPL36A, RPL37A, RPL4, RPL5, RPL6, RPL7, RPL7A, RPL8, RPLP0, RPLP1, RPLP2, RPRD1B, RPS10, RPS11, RPS12, RPS13, RPS14, RPS15A, RPS16, RPS17, RPS18, RPS19, RPS2, RPS20, RPS21, RPS23, RPS24, RPS25, RPS27A, RPS28, RPS3, RPS3A, RPS4X, RPS6, RPS6KA1, RPS6KA3, RPS6KB1, RPS6KB2, RPS7, RPS8, RPS9, RPSA, RPTOR, RRAGC, RRM1, RSU1, RTCA, RUFY1, RUVBL1, RUVBL2, RWDD1, RWDD4, S100A2, S100A4, S100A6, S100A8, S100A9, SAA4, SACM1L, SAFB, SAR1B, SBDS, SBSN, SCAMP4, SCFD1, SCN4B, SCRN1, SCRN2, SCRN3, SCYL1, SCYL2, SEC13, SEC14L2, SEC14L4, SEC22B, SEC23A, SEC24C, SEC31A, SELENBP1, SELENOO, SEMA7A, SENP8, SEPSECS, SEPTIN11, SEPTIN6, SEPTIN7, SEPTIN8, SERBP1, SERPINA1, SERPINA3, SERPINA4, SERPINA6, SERPINB1, SERPINB9, SERPINC1, SERPIND1, SERPINF2, SERPING1, SERPINH1, SESN1, SFN, SGPL1, SGSM1, SGTA, SH3BGRL, SH3BGRL2, SH3BGRL3, SH3BP5L, SH3GL1, SH3GLB1, SH3GLB2, SHC1, SHMT1, SHPK, SIRT2, SKIC2, SKIC3, SKIC8, SKP1, SLC12A7, SLC14A1, SLC29A1, SLC2A1, SLC40A1, SLC43A3, SLC44A1, SLC4A1, SLC7A6OS, SLFN14, SLK, SLTM, SMAD2, SMAD4, SMC2, SMC4, SMIM1, SMS, SMYD5, SNAP23, SNAP29, SNCA, SND1, SNF8, SNX15, SNX2, SNX22, SNX3, SNX5, SNX6, SNX9, SOD1, SORD, SOX6, SP100, SPAG9, SPART, SPTA1, SPTB, SPTBN1, SPTBN4, SRCAP, SRGAP2, SRI, SRM, SRP19, SRP68, SRP72, SRP9, SRRT, SRSF1, SRXN1, SSB, SSH3, SSNA1, ST13, STAM, STAM2, STAMBP, STAT1, STAT3, STAT5A, STAT5B, STIP1, STK10, STK11, STK11IP, STK24, STK38, STK38L, STMN2, STOM, STRAP, STX10, STX12, STX2, STX4, STX5, STX6, STX7, STXBP3, SUGT1, SUMO4, SUPT5H, SVIP, SWAP70, SYAP1, SYCE3, SYK, SYN2, SYNCRIP, SYNGR2, SYNJ1, TAB1, TAB3, TAF15, TAGLN2, TALDO1, TANGO2, TAOK3, TARDBP, TARS1, TBC1D13, TBC1D15, TBC1D17, TBC1D22A, TBC1D24, TBC1D5, TBCA, TBCB, TBCD, TBCEL, TCEA1, TCP1, TES, TESC, TF, TFG, TGM2, THG1L, THOP1, THTPA, TIA1, TIPRL, TKFC, TKT, TLN1, TLN2, TMBIM1, TMCC2, TMED10, TMED2, TMED4, TMED8, TMED9, TMEM237, TMOD1, TMOD3, TMT1A, TNC, TNPO1, TNPO2, TNPO3, TNS1, TOLLIP, TOM1, TOM1L2, TOP2A, TOR1AIP2, TP53I3, TP53RK, TPD52, TPD52L2, TPI1, TPK1, TPM1, TPM3, TPMT, TPP2, TPRG1L, TPT1, TRADD, TRAF2, TRAPPC2B, TRAPPC3, TRAPPC4, TRIM21, TRIM25, TRIM58, TRIM65, TRIP10, TRIP4, TRIR, TSC22D1, TSC22D2, TSC22D4, TSG101, TSLIG1, TSN, TSNAX, TSPYL1, TTC1, TTC38, TTC39C, TTC5, TTLL12, TTPAL, TTR, TUBA1B, TUBA1C, TUBB4B, TUBG2, TUFM, TWF2, TXN, TXNDC17, TXNDC5, TXNL1, TXNRD1, UBA1, UBA3, UBA5, UBA6, UBA7, UBAC1, UBAP2L, UBE2A, UBE2B, UBE2D2, UBE2F, UBE2I, UBE2K, UBE2L3, UBE2M, UBE2N, UBE2O, UBE2R2, UBE2V1, UBE2V2, UBE2Z, UBE3A, UBE3C, UBE4A, UBE4B, UBFD1, UBL4A, UBL7, UBQLN1, UBQLN2, UBQLN4, UBR1, UBR2, UBR3, UBR4, UBR7, UBXN1, UBXN6, UBXN7, UCHL3, UCHL5, UFC1, UFD1, UFM1, UGGT1, UGP2, ULK3, UMAD1, UMPS, UPF3B, URM1, UROD, UROS, USO1, USP11, USP13, USP14, USP15, USP19, USP24, USP25, USP4, USP47, USP5, USP7, USP9X, USP9Y, VAC14, VAPA, VASP, VAT1, VAV2, VBP1, VCL, VCP, VCPIP1, VIM, VPS13A, VPS13C, VPS25, VPS26B, VPS28, VPS29, VPS35, VPS36, VPS37A, VPS37C, VPS45, VPS4A, VTA1, VTI1A, VTN, VWF, WARS1, WBP2, WBP4, WDFY1, WDR1, WDR11, WDR20, WDR26, WDR37, WDR44, WDR45, WDR48, WDR53, WDR73, WDR77, WDR81, WDR91, WDSUB1, WIPI1, WIPI2, WNK1, XK, XPNPEP1, XPNPEP3, XPO1, XPO4, XPO7, XPOT, XRCC5, XRN1, YARS1, YBX1, YBX3, YKT6, YOD1, YWHAB, YWHAE, YWHAG, YWHAH, YWHAQ, YWHAZ, ZC3HAV1, ZC3HAV1L, ZFAND1, ZFYVE19, ZNF428, ZPR1, ZWILCH, ZZEF1
Column: mmc1.xlsx-Protein_quant-Gene_name
Caption: Supplemental Dataset 1

Genes (139): ABCC4, ACP1, ACTG1, ADD2, ADRM1, ALDH16A1, ALDH1A1, ANK1, ANKRD13A, AP2M1, APEH, ATP2B4, BLVRA, BLVRB, CA1, CA2, CALR, CAT, CCT3, CCT4, CFL1, CMPK1, DCUN1D1, DDI2, DMTN, DNAJB2, EIF5AL1, ENOSF1, EPB41, EPB42, EPS15, FAS, FBXO7, FDPS, FN3K, GAPDH, GAPVD1, GCLM, GEMIN2, GLRX, GRIN1, GSPT1, GYPA, H2BC12L, H2BC13, H4C1, HBA1, HBB, HBD, HPRT1, HSPA1B, HSPA8, IDE, LTA4H, MAP2K3, MDH1, MIB1, MPP1, MPST, MTURN, MYL11, NEDD8, NME2, OAT, OTUB1, OTULIN, PDCD6IP, PGAM1, PIP4K2A, PLSCR1, PPIA, PPP2CA, PPP2R1A, PRDX2, PRDX6, PSMA1, PSMA2, PSMA3, PSMA4, PSMA5, PSMA6, PSMA7, PSMB1, PSMB2, PSMB3, PSMB4, PSMB5, PSMB7, PSMC3, PSMD2, PSMD4, PSME1, RAD23A, RAD23B, RAN, RGPD4, RNF123, RNF20, RNH1, S100A6, SLC14A1, SLC29A1, SLC2A1, SLC43A3, SLC4A1, SMIM5, SPTA1, SPTB, STAM, STOM, STX4, TCP1, TGM2, TMOD1, TPP2, TUBB4B, TULP4, TXNL1, UBA1, UBA3, UBA52, UBAC1, UBE2L3, UBE2N, UBE2O, UCHL5, UMAD1, USP14, USP15, USP5, USP9X, XK, YOD1, YWHAB, YWHAE, YWHAZ, ZFP37, ZNF644, ZZEF1
Column: mmc16.xlsx-Site_quant-Gene_name
Caption: Supplemental Dataset 16

Genes (61): ACTG1, ANK1, APOA1, APOL1, ATP6AP1, C2, C3, C4A, C4B, C4BPB, C8A, CAT, CCS, CD14, CD38, CD44, CD55, CD58, CFB, CFH, CP, CR1, CTTN, CXADR, EIF4B, EIF4G1, F11R, FN1, GCLC, GCLM, GSTO1, GYPA, H2BC13, H4C1, HBA1, HBB, HSPA8, LAMP1, LRP1, MPO, NECTIN1, PAK1, PLG, PRNP, PSMD1, PSMD11, PSMD2, RAB1A, RAN, SERPING1, SLC2A1, SMARCC2, SSB, STIP1, TF, TPM1, TPM3, VTN, YWHAB, YWHAE, YWHAZ
Column: mmc31.xlsx-Disease_related_proteins-Gene_name
Caption: Supplemental Dataset 31

Genes (302): ABCE1, ACLY, ACP1, ACTG1, ACTR1A, ACYP1, ADD1, ADD2, ADSL, AGO2, AHCY, AHSP, AK1, AKR1A1, AKR7A2, ALAD, ALDH16A1, ALDH1A1, ALDOA, AMPD3, ANK1, ANK3, ANKFY1, AP1B1, AP2A1, AP2S1, APEH, AQP3, ARAP1, ARHGDIA, ATIC, ATP2B3, ATP6V1E1, BLMH, BLVRA, BLVRB, BPGM, BROX, CA1, CA2, CA3, CAB39, CALM1, CALR, CAND1, CAP1, CAPN1, CAPNS1, CAPZA1, CAPZB, CAST, CAT, CCS, CCT2, CCT3, CCT4, CCT5, CCT6A, CCT7, CCT8, CD44, CD47, CFAP91, CFL1, CLTC, CMBL, CMPK1, CNRIP1, COPS2, COPS4, COPS7B, CRLF3, CSE1L, CSF3R, CUL4A, CYB5R3, DCTN1, DCTN2, DCUN1D1, DDI2, DDT, DIAPH1, DMTN, DNAJA4, DNAJB1, DNAJB2, DNALI1, DNPEP, DPP3, DYNLL2, EHD1, EIF5A, ENO1, EPB41, EPB42, ESD, FBXO7, FH, FLOT1, FLOT2, FN3KRP, FSCN1, G6PD, GAPDH, GCLC, GCLM, GDI2, GFUS, GGCT, GLO1, GLOD4, GLRX, GLRX3, GMFB, GMPR, GMPR2, GOT1, GPS1, GSR, GSTO1, HAGH, HBA1, HBB, HBD, HBG2, HBQ1, HBZ, HDHD2, HEBP1, HINT1, HMBS, HNRNPA1L2, HNRNPH3, HNRNPK, HPRT1, HSP90AA1, HSP90AB1, HSPA1B, HSPA4, HSPA5, HSPA8, IDH1, IPO5, KPNB1, LASP1, LDHA, LDHB, LTA4H, LXN, MAGOH, MDH1, MPP1, MPST, MSN, MTAP, MTPN, MYH9, MYO10, NANS, NAP1L4, NAPA, NAPRT, NEDD8, NIF3L1, NME1, NME2, NPEPPS, NRAS, NSF, NSFL1C, OARD1, OAT, OLA1, OXSR1, PA2G4, PAICS, PAK2, PARK7, PCMT1, PDCD6IP, PEBP1, PFKL, PGAM1, PGD, PGK1, PGM2, PGM2L1, PHGDH, PHPT1, PIP4K2A, PITPNA, PKLR, PKNOX1, PLIN3, PNP, PPA1, PPIA, PPP1R26, PPP2CA, PRDX1, PRDX2, PRDX6, PRPS1, PSMA1, PSMA2, PSMA3, PSMA4, PSMA6, PSMA7, PSMB1, PSMB2, PSMB5, PSMB6, PSMC3, PSMC4, PSMC5, PSMC6, PSMD1, PSMD10, PSMD11, PSMD3, PSMD4, PSMD5, PSME1, PSME2, PSMF1, PSMG2, PTPA, RAB1B, RAB21, RAC1, RAD23A, RAD23B, RAN, RAP1A, RDX, REXO2, RGS10, RNF123, RNH1, RPIA, RPS12, RTCA, S100A4, S100A6, SCN7A, SELENBP1, SGTA, SH3BGRL, SKP1, SLC22A14, SLC2A1, SLC4A1, SLK, SNCA, SOD1, SPTA1, SPTB, ST13, STIP1, STOM, STXBP2, TALDO1, TBCA, TCP1, TDRD15, TGM2, TKFC, TKT, TMOD1, TPI1, TPM3, TPP2, TSN, TTBK1, TXN, TXNL1, TXNRD1, UBA1, UBA52, UBAC1, UBE2K, UBE2L3, UBE2N, UBE2O, UBR4, UGP2, USP14, USP5, USP7, VCP, VPS4A, WDR1, WDR64, YOD1, YWHAB, YWHAE, YWHAG, YWHAQ, YWHAZ, ZNF337, ZNF445
Column: mmc14.xlsx-Site_quant-Gene_name
Caption: Supplemental Dataset 14

Genes (859): A1BG, AAK1, ABCA7, ABCE1, ACAT2, ACE, ACHE, ACLY, ACOT7, ACP1, ACSL5, ACTG1, ACTR1A, ACYP1, ADA, ADA2, ADAM9, ADD1, ADD2, ADGRL2, ADH5, ADK, ADNP, ADSL, ADSS2, AFM, AGO2, AGT, AHCY, AHSG, AHSP, AK1, AKR1A1, AKR1C3, AKR7A2, AKR7L, ALAD, ALDH16A1, ALDH1A1, ALDH9A1, ALDOA, ALDOC, AMPD3, ANGPTL6, ANK1, ANK3, ANKFY1, ANKRD6, ANO9, ANTXR1, ANXA1, ANXA7, AP1B1, AP2A1, AP2S1, APEH, APMAP, APOA1, APOA2, APOB, APOC1, APOC2, APOC4, APOD, APOE, APOF, APOH, APOL1, APOM, APP, AQP1, AQP3, ARAP1, ARF1, ARG1, ARHGDIA, ARHGDIB, ART4, ASAH1, ASL, ASXL2, ATG3, ATIC, ATP1A3, ATP1B2, ATP2B3, ATP4B, ATP6AP1, ATP6V0E1, ATP6V1A, ATP6V1E1, ATP6V1E2, ATP6V1G1, ATP8B4, ATRN, ATXN3, BAG1, BANF1, BAZ2A, BCAM, BCHE, BHLHE40, BLK, BLMH, BLVRA, BLVRB, BOLA2, BPGM, BPIFB1, BPNT1, BROX, BSG, BTD, C18orf54, C1QA, C1R, C1RL, C2, C3, C4B, C4BPB, C5, C6, C7, C8A, C8B, C9, CA1, CA2, CA3, CAB39, CACNA2D1, CALM1, CALR, CAMK2A, CAMSAP2, CAND1, CANX, CAP1, CAPN1, CAPNS1, CAPZA1, CAPZB, CARM1, CARS1, CAST, CAT, CAVIN4, CBR1, CCDC63, CCS, CCT2, CCT3, CCT4, CCT5, CCT6A, CCT7, CCT8, CD109, CD14, CD276, CD38, CD44, CD47, CD55, CD58, CD59, CDC27, CDC42, CDC45, CELF1, CENPA, CENPE, CEP63, CERS4, CETP, CFAP251, CFAP91, CFB, CFH, CFHR2, CFHR5, CFI, CFL1, CHD9, CHMP2A, CIAO1, CLDN1, CLIC1, CLK3, CLTA, CLTC, CLU, CMBL, CMPK1, CNDP1, CNP, CNRIP1, COPS2, COPS3, COPS4, COPS5, COPS7A, COPS7B, CP, CPB2, CPN2, CPPED1, CR1, CREG1, CRLF3, CSE1L, CSF3R, CSNK1A1, CSNK2A1, CTSD, CUL2, CUL3, CUL4A, CUTA, CWC27, CXADR, CXCL3, CYB5R3, CYP19A1, CYTH1, DBI, DBNL, DCTN1, DCTN2, DCUN1D1, DDI1, DDI2, DDT, DDX39B, DDX60, DERA, DHRS11, DIAPH1, DIAPH2, DLGAP2, DMTN, DNAH6, DNAJA4, DNAJB1, DNAJB2, DNALI1, DNPEP, DPP3, DSG1, DYNLL2, EHD1, EIF1AX, EIF3A, EIF3C, EIF3D, EIF3I, EIF3J, EIF3M, EIF4A1, EIF4A3, EIF4B, EIF4E, EIF4G1, EIF5, EIF5A, EIF5AL1, ELANE, ENO1, ENO3, EP400, EPB41, EPB42, ERI3, ERLIN2, ERMAP, ESD, F10, F11, F12, F13B, F2, F5, FAM114A2, FAM234A, FANCI, FAS, FASN, FBLN1, FBXO32, FBXO7, FCN3, FETUB, FGA, FGB, FH, FKBP1A, FLNA, FLOT1, FLOT2, FN1, FN3K, FN3KRP, FOXO6, FSCN1, FSIP2, G6PD, GAN, GAPDH, GBP2, GCLC, GCLM, GDI1, GDI2, GEMIN6, GFUS, GGCT, GGH, GIMAP6, GLIPR2, GLO1, GLOD4, GLRX, GLRX3, GLS, GLUD2, GMFB, GMPR, GMPR2, GOT1, GP2, GP5, GPI, GPLD1, GPS1, GPX1, GRIK2, GRWD1, GSR, GSS, GSTO1, GYPA, GYPC, H1-2, H2BC18, H2BC21, H2BC3, H4C7, HAGH, HAT1, HBA1, HBB, HBD, HBG1, HBG2, HBQ1, HBZ, HDGF, HDHD2, HEBP1, HEXA, HGS, HINT1, HLA-A, HLA-B, HLA-C, HLA-DPB1, HM13, HMBS, HNRNPA1L2, HNRNPA2B1, HNRNPAB, HNRNPH3, HNRNPK, HOXA4, HP, HPRT1, HPX, HRG, HSP90AA1, HSP90AB1, HSP90B1, HSPA1A, HSPA1B, HSPA2, HSPA4, HSPA5, HSPA6, HSPA8, HSPB1, HYOU1, HYPK, ICAM4, IDH1, IFT81, IK, IL18, INSR, IPO5, IPO7, IPO9, ISG20, IST1, ISYNA1, ITGA2, ITGA3, ITIH1, ITIH2, ITIH3, ITIH4, ITPA, JCHAIN, KAT2A, KDM4A, KEL, KIF2B, KIF5B, KLKB1, KNG1, KPNB1, KRIT1, KRR1, KRT1, LAMP1, LAMP2, LANCL1, LANCL2, LASP1, LCAT, LCP1, LDHA, LDHB, LGALS3BP, LRG1, LRP1, LRRC8D, LTA4H, LUM, LXN, MAGEB4, MAGOH, MAN1A1, MAP9, MAPDA, MAPRE1, MASP1, MASP2, MB21D2, MCM7, MDH1, MED12, MED4, MET, MINPP1, MLLT10, MMRN1, MPO, MPP1, MPST, MPZL1, MSN, MST1, MT-ATP6, MTAP, MTPN, MTURN, MYH9, MYO10, MYO1F, NAA35, NAA50, NAB2, NAGLU, NANS, NAP1L1, NAP1L4, NAPA, NAPRT, NCAM2, NCR1, NCSTN, NECTIN1, NEDD8, NFE2L2, NFU1, NIF3L1, NME1, NME2, NOP53, NOP56, NOP58, NPEPPS, NPTN, NRAS, NRP1, NSF, NSFL1C, NTF4, NUDT5, OARD1, OAT, OCEL1, OGN, OLA1, ORM2, OSBP2, OTUB1, OXSR1, PA2G4, PABPC1, PAFAH1B1, PAFAH1B2, PAICS, PAIP1, PAK1, PAK2, PANK2, PARK7, PCMT1, PCYOX1, PDCD6IP, PDX1, PEBP1, PEPC, PEPD, PFDN1, PFDN5, PFKL, PFKM, PGAM1, PGAM4, PGD, PGK1, PGM1, PGM2, PGM2L1, PGP, PHPT1, PIEZO1, PIGS, PIKFYVE, PIP4K2A, PITHD1, PITPNA, PITPNB, PKLR, PKNOX1, PLIN3, PLOD3, PLRG1, PLTP, PLVAP, PLXNA1, PNP, PNPLA8, POC1B, POLR2A, POLR2F, PON1, PON3, PPA1, PPIA, PPIB, PPP1R26, PPP2CA, PPP2R1A, PPP2R5D, PRDX1, PRDX2, PRDX6, PRKACB, PRKG1, PRNP, PROC, PRPF8, PRPS1, PRPSAP2, PSMA1, PSMA2, PSMA3, PSMA4, PSMA5, PSMA6, PSMA7, PSMB1, PSMB2, PSMB3, PSMB5, PSMB6, PSMB7, PSMC1, PSMC2, PSMC3, PSMC4, PSMC5, PSMC6, PSMD1, PSMD10, PSMD11, PSMD12, PSMD13, PSMD2, PSMD3, PSMD4, PSMD5, PSMD8, PSMD9, PSME1, PSME2, PSMF1, PSMG2, PTGES3, PTK7, PTMA, PTPA, PTPN11, PTPN14, PURA, QKI, QPCT, QSOX1, RAB10, RAB1A, RAB1B, RAB21, RAB5B, RAB5C, RAB6B, RAC1, RAD23A, RAD23B, RAD51AP2, RAN, RANBP1, RAP1A, RAP2A, RBX1, RDX, REEP5, REXO2, RFC1, RFESD, RGS10, RHOA, RNF123, RNH1, RNPEP, ROCK2, RPA1, RPE, RPIA, RPL23, RPL27, RPL28, RPL3, RPL31, RPL4, RPL5, RPN1, RPN2, RPS11, RPS12, RPS15, RPS16, RPS18, RPS19, RPS25, RPS27, RPS3A, RSPH10B, RTCA, RUVBL2, S100A12, S100A4, S100A6, SAA4, SAP18, SCN7A, SDHD, SEC63, SELENBP1, SELENOP, SEMA7A, SENP2, SERPINA1, SERPINA10, SERPINA3, SERPINA4, SERPINA6, SERPINA7, SERPINB1, SERPINC1, SERPIND1, SERPINF2, SERPING1, SF1, SF3A3, SF3B1, SF3B3, SGMS1, SGTA, SH3BGRL, SH3BGRL3, SHBG, SHCBP1L, SKP1, SLC14A1, SLC22A14, SLC29A1, SLC2A1, SLC39A10, SLC43A3, SLC44A2, SLC4A1, SLIT2, SLK, SLU7, SMC1A, SMC2, SNCA, SNRNP200, SNRNP27, SNRPF, SNX7, SNX9, SOD1, SORD, SPPL2A, SPTA1, SPTB, SRP68, SRPK2, SRSF12, SRSF4, ST13, STAMBP, STAT2, STIP1, STMN1, STOM, STT3B, STXBP2, SUMF1, SUPT5H, SUPT6H, SYNCRIP, SYPL1, TAGLN2, TALDO1, TANGO2, TATDN1, TBATA, TBCA, TCHH, TCP1, TDRD15, TECTA, TF, TFPI, TGFBI, TGFBR2, TGM2, THG1L, THOC2, THOP1, TICAM1, TIGAR, TKFC, TKT, TM2D1, TMED4, TMED9, TMEM147, TMEM171, TMEM273, TMOD1, TOB1, TOP2A, TOR1AIP1, TPI1, TPM1, TPM3, TPP2, TPT1, TRA2B, TRAF3IP2, TRIO, TRMT1, TRPM6, TSN, TSNAX, TTBK1, TTLL12, TTN, TUSC2, TXN, TXNL1, TXNRD1, U2AF1, U2AF2, UBA1, UBA2, UBA52, UBAC1, UBE2D2, UBE2K, UBE2L3, UBE2N, UBE2O, UBE2V1, UBE2V2, UBE4B, UBP1, UBR4, UCHL3, UFC1, UFSP1, UGP2, UHRF2, UPF3B, UROD, UROS, USP14, USP15, USP39, USP48, USP5, USP7, VAMP4, VASN, VCP, VIT, VPS4A, VTN, VWF, WARS1, WBP2, WDR1, WDR64, WIPI1, WNT9A, XK, XPNPEP1, XPO1, XPO7, YOD1, YWHAB, YWHAE, YWHAG, YWHAQ, YWHAZ, YY1, ZBTB11, ZNF106, ZNF337, ZNF385B, ZNF445, ZRANB2, ZSWIM2
Column: mmc24.xlsx-PTMomics-Unnamed_6
Caption: Supplemental Dataset 24

Paper: PMC7857547 (part 3 of 4)
